Paper: PMC9829213
Gene lists read by software from the paper's tables and supplementary files (Rummagene). Names were converted to human gene symbols, whatever the organism studied; row order is not kept.

Column: mi-02-04-00051.nxml--Class_II
Caption: contrary, class III HDACs or SIRTs (SIRT1-7) require nicotinamide adenine dinucleotide (NAD) for catalysis (**Table I**)  HDAC classificationZn+-dependentSIRT1SIRT2SIRT3SIRT4SIRT5SIRT6SIRT7
Genes (6): HDAC10, HDAC4, HDAC5, HDAC6, HDAC7, HDAC9

Column: mi-02-04-00051.nxml--Class_III
Caption: contrary, class III HDACs or SIRTs (SIRT1-7) require nicotinamide adenine dinucleotide (NAD) for catalysis (**Table I**)  HDAC classificationZn+-dependentSIRT1SIRT2SIRT3SIRT4SIRT5SIRT6SIRT7
Genes (7): SIRT1, SIRT2, SIRT3, SIRT4, SIRT5, SIRT6, SIRT7
